Gene lists read by software from the paper's tables and supplementary files (Rummagene). Names were converted to human gene symbols, whatever the organism studied; row order is not kept.

Genes (160): ABCA1 ACSL1 ADAM8 ADIRF ADORA2B AGR2 ANK3 ANPEP ANTXR2 APCDD1 AQP9 ARG2 ARHGAP22 ARHGAP25 ARHGDIB ARID3B ARRDC3 ARTN ATP12A ATP9A AXL AZGP1 BCAT1 BCKDHB BCL6 BDKRB2 BEX1 BFSP1 BIRC3 BMP4 BNIPL BTG1 BUB1 CD274 CENPV CMKLR2 COL27A1 COL5A1 COL8A1 COPG2 CPA4 CRYAB CST6 CTNNAL1 CTSD CTSO CTSW CXCL14 CYP24A1 CYP27B1 CYP39A1 CYP3A5 DAPK1 DCBLD1 DDAH2 DEPP1 DGKH DIXDC1 DKK3 DLC1 DLL1 DNAJB4 DNER DOCK4 DPP4 DPYD DPYSL4 DSC2 G0S2 G3BP1 GJA5 GLDC GLS GNG11 GSDME GSN GUCY1B1 H1-2 HAS3 HCAR3 HELLS HMGA2 HMOX1 HNRNPM HPGD HS3ST3B1 HS6ST2 ID2 ID4 IFNK IGFBP3 IKBIP IL12RB2 IL17RC IL1A IL1B IL4R IL6R ITGA2 ITGB6 LARGE2 MALL MAP2 MMP1 MYO5C NAV1 NDE1 NEBL NLRP1 NOS1 NRG1 NRP1 NRXN3 NT5E NUAK2 OCLN OLFML3 OPN3 PAM PBX1 PC PCK2 PDCD1LG2 PDGFB SHROOM2 SLC15A2 SLC1A4 SLC27A6 SLC29A3 SLC2A9 SLC39A8 SLC7A7 SLITRK6 SMURF2 SNX5 SOCS2 SORL1 SOX7 SPINK1 SPOCK1 SPON2 SSPN STAMBPL1 STC2 STON2 SYT14 SYT8 SYTL4 TCF7L1 TCN1 TENM2 TFCP2L1 TFPI2 TGFB1 TGM2 THBD THBS2 TMPRSS11E TP53AIP1 TRAK2
Column: cddis201049x5.xls-Sheet1-Gene_Symbol
Caption: Click here for additional data file

Genes (137): ANO1 ANO4 ATP6V0E2 BBLN BEND6 C1QTNF6 C6orf15 CA12 CALML5 CAMK2D CAPN14 CAPN3 CAPNS2 CASP1 CD24 CD86 CDA CDC25A CDCA7 CDKN1C CDKN2B CDSN CENPI CGN CITED2 CLDN11 CLIC3 CLU COBL DUSP1 DZIP1 EFNA3 EPHA4 EPHB3 EXOSC6 F8 FAM167A FBN1 FBXO32 FEZ1 FHL1 FHOD3 FOLR3 FOSL1 FOSL2 FOXD1 FST GPRC5A GSE1 HBEGF ITGB8 ITGBL1 ITM2A KCNJ15 KCTD12 KIF26A KIRREL1 KLK10 KLK11 KLK5 KLK7 KLRK1 KRT1 KRT15 KRT16 KRT31 KRTDAP L1CAM LCN2 LEPR LIMA1 LLGL2 LMO4 LOXL2 LRP4 LRPPRC LTB4R LURAP1L MAFB NIBAN1 PHLDA1 PI3 PLPP2 POU2F2 PPP4R4 PRICKLE1 PRKCQ PROCR PRODH PTGS1 PTGS2 PYGB RAB38 RAB3B RAPGEF3 REEP1 RFX2 RGCC ROR1 RRAD S100A4 S100P SCEL SCNN1A SCUBE2 SDCBP2 SDK2 SEC14L2 SELENOP SERPINB2 SGK1 SH2D2A STON1 SUGCT SYNE3 TIMP2 TMC4 TMEM200A TNIK TNNI2 TP53I3 TP63 TRIB3 TRIM2 TRIM7 TSPAN5 UCP2 UPP1 VAV3 WDFY2 ZBED2 ZBTB16 ZNF219 ZNF385B ZNF432 ZNF488 ZSCAN16
Column: cddis201049x5.xls-Sheet1-Gene_Symbol_1
Caption: Click here for additional data file

Genes (324): A2ML1 ABCA1 ACSL1 ADAM8 ADIRF ADORA2B AGR2 ANK3 ANO1 ANO4 ANPEP ANTXR2 APCDD1 AQP9 ARG2 ARHGAP22 ARHGAP25 ARHGAP27 ARHGDIB ARID3B ARRDC3 ARTN ATP12A ATP6V0E2 ATP9A AXL AZGP1 BAG1 BBLN BCAT1 BCKDHB BCL6 BDKRB2 BEND6 BEX1 BFSP1 BIRC3 BMP4 BNIPL BTG1 BUB1 C11orf52 C18orf54 C1QTNF6 C6orf15 C6orf62 CA12 CALML5 CAMK2D CAPN14 CAPN3 CAPNS2 CASP1 CD24 CD86 CDA CDC25A CDCA7 CDKN1C CDKN2B CDSN CENPI CENPV CFAP20DC CFAP251 CGN CITED2 CLDN11 CLIC3 CLU CMKLR2 COBL COL27A1 COL5A1 COPG2 CPA4 CRACDL CRYAB CST6 CTNNAL1 CTSD CTSO CTSW CXCL14 CYP24A1 CYP27B1 CYP39A1 CYP3A5 DAPK1 DCBLD1 DDAH2 DEPP1 DGKH DIXDC1 DKK3 DLC1 DLL1 DNAI4 DNAJB4 DNER DOCK4 DPP4 DPYD DPYSL4 DSC2 DUSP1 DZIP1 EFNA3 EPB41L4A EPHA4 EXOSC6 F8 FAM167A FBN1 FBXL16 FEZ1 FHL1 FHOD3 FILIP1L FLG2 FOLR3 FOSL1 FOSL2 FOXD1 FST G0S2 G3BP1 GJA5 GLDC GLS GNG11 GPR176 GPRC5A GSDME GSE1 GSN GUCY1B1 GXYLT2 H1-2 HAS3 HBEGF HCAR3 HELLS HIGD1A HMGA2 HMOX1 HNRNPC HPGD HS6ST2 ID2 ID4 IFNK IGFBP3 IKBIP IL12RB2 IL17RC IL1A IL1B IL4R IL6R ITGA2 ITGB6 ITGB8 ITGBL1 ITM2A KCNJ15 KCTD12 KIF26A KIRREL1 KLK10 KLK11 KLK5 KLK7 KRT1 KRT15 KRT16 KRT31 KRT80 KRTDAP L1CAM LARGE2 LCN2 LEPR LETM2 LIMA1 LLGL2 LMF1 LMO4 LOXL2 LRP4 LRPPRC LRRC49 LTB4R LURAP1L LYLDT1 MAFB MALL MAP2 MICAL2 MMP1 MYO5C NAV1 NDE1 NEBL NIBAN1 NIPAL4 NLRP1 NOS1 NRG1 NRP1 NRXN3 NT5E OLFML3 OPN3 PALLD PAM PBX1 PC PCK2 PDCD1LG2 PDGFB PEAR1 PHLDA1 PI3 PLPP2 POU2F2 PPP4R4 PRICKLE1 PRKCQ PROCR PRODH PTGS1 PTGS2 PYGB RAB38 RAB3B RAPGEF3 REEP1 RETREG1 RFX2 RGCC ROR1 RPTN RRAD S100A4 S100P SCEL SCNN1A SCUBE2 SDCBP2 SDK2 SEC14L2 SELENOP SERPINB2 SGK1 SH2D2A SH2D5 SHROOM2 SLC1A4 SLC27A6 SLC29A3 SLC2A9 SLC39A8 SLC7A7 SLITRK6 SMURF2 SNX5 SOCS2 SORL1 SOX7 SPINK1 SPOCK1 SPON2 STAMBPL1 STC2 STING1 STON1 STON2 SUGCT SYNE3 SYT14 SYT8 SYTL4 TCF7L1 TCN1 TENM2 TENT5B TFCP2L1 TFPI2 TGFB1 TGFBR1 TGM2 THBD THBS2 TIMP2 TMC4 TMEM139 TMEM200A TMEM204 TMEM45B TMEM79 TMEM86A TNIK TNNI2 TP53AIP1 TP53I3 TP63 TRAK2 TRIB3 TRIM2 TRIM7 TSPAN5 UCP2 UPP1 VAV3 VSIG1 WDFY2 ZBED2 ZBTB16 ZNF219 ZNF385B ZNF432 ZNF488 ZSCAN16
Column: cddis201049x5.xls-CALML5_supp_fig_1_txt-EPHB3; cddis201049x6.xls-CALML5_supp_fig_1_txt-EPHB3
Caption: Click here for additional data file

Genes (325): A2ML1 ABCA1 ACSL1 ADAM8 ADIRF ADORA2B AGR2 ANK3 ANO1 ANO4 ANPEP ANTXR2 APCDD1 AQP9 ARG2 ARHGAP22 ARHGAP25 ARHGAP27 ARHGDIB ARID3B ARRDC3 ARTN ATP12A ATP6V0E2 ATP9A AXL AZGP1 BAG1 BBLN BCAT1 BCKDHB BCL6 BDKRB2 BEND6 BEX1 BFSP1 BIRC3 BMP4 BNIPL BTG1 BUB1 C11orf52 C18orf54 C1QTNF6 C6orf15 C6orf62 CA12 CALML5 CAMK2D CAPN14 CAPN3 CAPNS2 CASP1 CD24 CD86 CDA CDC25A CDCA7 CDKN1C CDKN2B CDSN CENPI CENPV CFAP20DC CFAP251 CGN CITED2 CLDN11 CLIC3 CLU CMKLR2 COBL COL27A1 COL5A1 COPG2 CPA4 CRACDL CRYAB CST6 CTNNAL1 CTSD CTSO CTSW CXCL14 CYP24A1 CYP27B1 CYP39A1 CYP3A5 DAPK1 DCBLD1 DDAH2 DEPP1 DGKH DIXDC1 DKK3 DLC1 DLL1 DNAI4 DNAJB4 DNER DOCK4 DPP4 DPYD DPYSL4 DSC2 DUSP1 DZIP1 EFNA3 EPB41L4A EPHA4 EPHB3 EXOSC6 F8 FAM167A FBN1 FBXL16 FEZ1 FHL1 FHOD3 FILIP1L FLG2 FOLR3 FOSL1 FOSL2 FOXD1 FST G0S2 G3BP1 GJA5 GLDC GLS GNG11 GPR176 GPRC5A GSDME GSE1 GSN GUCY1B1 GXYLT2 H1-2 HAS3 HBEGF HCAR3 HELLS HIGD1A HMGA2 HMOX1 HNRNPC HPGD HS6ST2 ID2 ID4 IFNK IGFBP3 IKBIP IL12RB2 IL17RC IL1A IL1B IL4R IL6R ITGA2 ITGB6 ITGB8 ITGBL1 ITM2A KCNJ15 KCTD12 KIF26A KIRREL1 KLK10 KLK11 KLK5 KLK7 KRT1 KRT15 KRT16 KRT31 KRT80 KRTDAP L1CAM LARGE2 LCN2 LEPR LETM2 LIMA1 LLGL2 LMF1 LMO4 LOXL2 LRP4 LRPPRC LRRC49 LTB4R LURAP1L LYLDT1 MAFB MALL MAP2 MICAL2 MMP1 MYO5C NAV1 NDE1 NEBL NIBAN1 NIPAL4 NLRP1 NOS1 NRG1 NRP1 NRXN3 NT5E OLFML3 OPN3 PALLD PAM PBX1 PC PCK2 PDCD1LG2 PDGFB PEAR1 PHLDA1 PI3 PLPP2 POU2F2 PPP4R4 PRICKLE1 PRKCQ PROCR PRODH PTGS1 PTGS2 PYGB RAB38 RAB3B RAPGEF3 REEP1 RETREG1 RFX2 RGCC ROR1 RPTN RRAD S100A4 S100P SCEL SCNN1A SCUBE2 SDCBP2 SDK2 SEC14L2 SELENOP SERPINB2 SGK1 SH2D2A SH2D5 SHROOM2 SLC1A4 SLC27A6 SLC29A3 SLC2A9 SLC39A8 SLC7A7 SLITRK6 SMURF2 SNX5 SOCS2 SORL1 SOX7 SPINK1 SPOCK1 SPON2 STAMBPL1 STC2 STING1 STON1 STON2 SUGCT SYNE3 SYT14 SYT8 SYTL4 TCF7L1 TCN1 TENM2 TENT5B TFCP2L1 TFPI2 TGFB1 TGFBR1 TGM2 THBD THBS2 TIMP2 TMC4 TMEM139 TMEM200A TMEM204 TMEM45B TMEM79 TMEM86A TNIK TNNI2 TP53AIP1 TP53I3 TP63 TRAK2 TRIB3 TRIM2 TRIM7 TSPAN5 UCP2 UPP1 VAV3 VSIG1 WDFY2 ZBED2 ZBTB16 ZNF219 ZNF385B ZNF432 ZNF488 ZSCAN16
Column: cddis201049x5.xls-CALML5_supp_fig_1_txt-7A5; cddis201049x6.xls-CALML5_supp_fig_1_txt-7A5
Caption: Click here for additional data file

Genes (47): ACOT11 ACP5 AHR AKR1B10 ALDH2 ARHGDIB ARTN BBOX1 BCAM CALML5 CES2 CLDN1 CLIC3 CXCL14 DAG1 DUSP7 ELF3 ENC1 FOSL2 GLUL GM2A HMOX1 IFI6 IGFBP3 IL1A JAG1 KLK10 KLK11 KYNU LTB4R LTBP2 ME1 MLLT11 MTSS1 MTX1 OSBPL3 PHLDA1 PKP1 RAB38 RNF141 RRAD RUNX1 SERPINE1 SLC2A1 TNFRSF10B TUBB ZFP36
Column: cddis201049a.nxml--Gene_symbol
Caption: study, we identified 32 additional genes as directly regulated by p63 in primary keratinocytes (**Table 1**)  p63 target genes present in this studya and Truong et al.b datasetACP5AF1QAHRAKR1B10ALDH2ARHGDIBARTNBBOX1CALML5CES2CLDN1CLIC3CXCL14DAG1DUSP7ELF3ENC1FOSL2G1P3GLULGM2AHMOX1IGFBP3IL1AJAG1KLK10KLK11KYNULTB4RLTBP2LUME1MTSS1MTX1OSBPL3PHLDA1PKP1RAB38RNF141RRADRUNX1SERPINE1SLC2A1THEATNFRSF10BTUBBZFP36

Genes (36): ANTXR2 ARHGAP22 ARHGAP25 ARHGDIB ARID3B ARTN AXL BDKRB2 CALML5 CD86 CGN CLIC3 COBL COL27A1 COL5A1 COL8A1 CXCL14 DAPK1 DCBLD1 DIXDC1 DLC1 DOCK4 EFNA3 F8 FAM167A FHOD3 FOSL2 HBEGF HCAR3 HMOX1 IGFBP3 IKBIP IL17RC IL1A IL4R SUGCT
Column: cddis201049x6.xls-Sheet1-Gene_Symbol
Caption: Click here for additional data file

Genes (35): GSE1 IL6R ITGA2 KCNJ15 KLK10 KLK11 KRT16 LMO4 LTB4R MAP2 NDE1 NEBL NOS1 NRG1 NT5E NUAK2 OLFML3 PC PHLDA1 POU2F2 RAB38 RAPGEF3 RFX2 RRAD SEC14L2 SLC2A9 TCF7L1 TENM2 TGFB1 TGM2 THBS2 TNIK TSPAN5 ZNF385B ZSCAN16
Column: cddis201049x6.xls-Sheet1-Gene_Symbol_1
Caption: Click here for additional data file

Paper: PMC3000738
